Paper: PMC9642911
Source: Rummagene, which extracts columns of genes from supplementary tables. Genes are given as human symbols even where the study used another organism, and not in the table's order.

Column: DataSheet_1.docx-1-Genes
Caption: SPP1 and LPL and therefore potentially played a significant role in the TF–target network. **Supplementary Figure S7**  The protein-protein interaction network of the NAFLD related TFs and the top 180 significant differentially expressed genes in DN merged dataset  Click here for additional data file
Genes (27): AASS, C1orf21, CBX7, CD36, CDC42EP2, CP, F5, FCN1, IFNW1, MTCL1, MYO7A, NFATC3, PSAP, PTPN3, PTPRD, RBBP4, RPS6KA1, S100A4, SERPINF1, SLC26A4, SLC35D2, SPP1, TIMM17A, TPMT, UQCRQ, WIPI1, ZDHHC3
